Paper: PMC10117176
Source: Rummagene, which extracts columns of genes from supplementary tables. Genes are given as human symbols even where the study used another organism, and not in the table's order.

Column: NIHMS1870495-supplement-2.csv--Unnamed_0; NIHMS1870495-supplement-2.csv--gene
Caption: each subgroup unbiasedly confirmed regional specification consistent with the markers described above (Figure S8I, **Table S1**)
Genes (177): CRABP1, RASGEF1B, ANKRD40, TENM1, RNF152, RBP1, RAP1GDS1, CDKN2C, PHOX2B, TLE4, PPP3CA, CD47, CLIC1, SLC8A1, CDH6, CKB, LYSMD1, JAK1, YWHAE, CNOT9, LIX1, SERPINB9, CDC42SE1, CTNNB1, NELL2, AMFR, NRN1, NGFR, SLC17A8, NOVA1, ANXA2, IRF2BPL, PRPH, NTMT1, HOXB5, ID4, NTM, MT1F, SCRG1, RSRC1, RAB12, SPATS2L, GLRA3, LGALS1, EIF5A, POU3F2, PDLIM1, B2M, EPB41L3, PTN, THSD7A, LETM1, TMX4, TAC1, SCG2, SETD5, TUBA1A, RCAN2, NPTX2, SNTG1, CD36, CRH, CNTNAP2, CCNI, IFI16, RNF2, CITED1, FIGN, NTS, ZNF804A, EFNA2, TRH, MDM4, S100A10, ADAM17, LMO1, CELF4, TSPYL1, ATP1B1, SERPINI1, PTPRS, DUSP4, TSTD1, ADGRL2, ABCA1, PAQR7, VGF, CHP1, CBX6, ECEL1, SOX4, ZFHX3, HLA-B, WTAP, NRP1, TOR1AIP2, RAB3B, HEBP2, RBMS3, TRA2A, LIFR, CST3, NSG2, TMEFF2, FAM9A, LDHA, CTTN, PEG10, CHCHD10, PHOX2A, GRIK1, SESN3, EDIL3, RPRM, AP1S2, LRRC4C, SOX11, CDH13, SVIP, PCP4, LMO4, PCDH9, KCNIP4, TMSB15B, TIMP1, SEC22B, SUMF2, TNRC6B, CAPZA1, PPP1CB, GAL, R3HDM2, ISL1, ZDHHC2, ELAVL2, AKAP12, KIF5A, BAALC, RAMP1, FOXP1, NNAT, KCNE4, SULF2, HSPA4, MEIS2, HNRNPH1, ALCAM, PCDH11X, EIF2S3, NEFL, CRHBP, PBX3, SH3BGRL3, MAP7D2, SNCA, IL6ST, SET, NEFM, C1orf56, IGFBP5, PCSK1, SAR1A, SYT4, PKIB, S100A6, ZNF462, DCAKD, SLC12A2, PTHLH, FGF13, NKAIN3, PNISR, HLA-C, POU3F1, CDC42, STRN3, INSR
